Gene lists read by software from the paper's tables and supplementary files (Rummagene). Names were converted to human gene symbols, whatever the organism studied; row order is not kept.

Genes (51): ACSS3, ACVRL1, AP3D1, ARMH3, ASAP1, BMAL1, BPTF, CACNB2, CAMTA1, CPLANE2, CTF1, CYRIB, DDN, FADS2, GGA1, GKAP1, GOLGA3, HTT, IPO9, KCNJ4, KRTAP21-3, NCAM2, PCDH7, PER3, PFAS, PGBD5, PRPSAP2, PTPN4, PTPRK, RABEP2, RAD51, RBFOX1, RIMS1, RYR2, SEC16A, SKAP1, SLC24A2, SLC38A3, SORBS1, SP4, SPOCK1, STAC, STMND1, TBC1D5, TNRC6A, USP8, VRK2, ZBTB20, ZDHHC14, ZMIZ2, ZNF668
Column: CNS-32-e71156-s001.xlsx-Table_S6-Unnamed_7

Genes (43): ACSS3, ACVRL1, AP3D1, ARMH3, BMAL1, BPTF, CACNB2, CAMTA1, CPLANE2, CYRIB, DDN, FADS2, GKAP1, GOLGA3, HTT, IPO9, KCNJ4, NCAM2, PCDH7, PGBD5, PTPN4, PTPRK, RABEP2, RAD51, RBFOX1, RIMS1, RYR2, SEC16A, SKAP1, SLC24A2, SLC38A3, SORBS1, SP4, SPOCK1, STMND1, TBC1D5, TNRC6A, USP8, VRK2, ZBTB20, ZDHHC14, ZMIZ2, ZNF668
Column: CNS-32-e71156-s001.xlsx-Table_S7-Unnamed_7

Genes (22): ABHD2, ADAMTS18, ARHGEF28, ARMH3, BPTF, CNEP1R1, CTNNA2, GCN1, MAGI2, NCAPG2, PER3, PLAG1, PTPN4, PTPRK, QNG1, RMI1, SACK1C, SLC25A35, STAC, TCEA3, TMCC2, VRK2
Column: CNS-32-e71156-s001.xlsx-Table_S8-Unnamed_7

Genes (20): ABHD2, ADAMTS18, ARHGEF28, ARMH3, BPTF, CNEP1R1, CTNNA2, GCN1, MAGI2, NCAPG2, PER3, PLAG1, PTPN4, PTPRK, RMI1, SACK1C, SLC25A35, TCEA3, TMCC2, VRK2
Column: CNS-32-e71156-s001.xlsx-Table_S9-Unnamed_7

Genes (211): ABCG2, ABO, ACVR2A, ADAMTS18, AKAP10, AKR1A1, AKT3, ALPL, AMPD3, APOLD1, ARHGAP35, ARRDC4, ASAP1, ASCC2, ASTN2, ATP2A1, ATXN7, AVL9, BCL11B, BCL2, BICD1, BIRC6, BMAL1, BMPR2, BPTF, BRCA1, C16orf95, CACNB2, CADPS, CCDC163, CCDC88C, CCM2, CD19, CD28, CDC42, CDC42SE2, CELF1, CENPK, CFL2, CHD6, CLEC16A, CNOT6, CNOT6L, CTPS1, CTSW, DACT1, DAPK1, DCC, DLG1, DLG2, DLK1, DMXL1, DPP4, DSCAM, DSCAML1, E2F7, ECE1, EFS, EMC2, EML1, ENKUR, ESRRG, EXOC3, FAF1, FAT3, FCHO2, FMNL2, FOXN2, FOXO3, FOXP1, FRA10AC1, FRYL, GLCCI1, GLI3, GMNC, HELZ, HRK, HTR3C, HTT, IGF1, IGFBP4, IGIP, IL34, INSR, IRS2, ITGB5, JCAD, KATNA1, KDM2B, KDM3B, KIAA1328, KLHL29, KTN1, LLGL1, LMO4, LRMDA, LRP11, LYRM7, MACROD2, MAGI2, MAP1B, MAP3K1, MAPK8IP2, MAPT, MAST4, MAU2, MEIS2, MOB2, MOBP, MSANTD1, MSRB3, MXI1, MYLK2, MYOF, NAA40, NBEAL2, NRG1, NSF, NUAK1, NYAP1, PAPPA, PBX4, PC, PCLO, PCNT, PDGFC, PDXDC1, PGM1, PHF2, PLCD3, PLCD4, PLPP3, POLR2B, POLR3B, POU2AF2, PPARGC1A, PPWD1, PRDM16, PSMC3, PTGFRN, PTK2, PTPN12, PTPN4, PTPRA, PTPRN2, PYGB, RABEP2, RAPH1, RASGRP3, RASL11B, RASSF3, REV3L, RFTN2, RNF157, RO60, ROBO1, ROBO2, RPS27L, RUNX2, SCAI, SEL1L2, SELENOO, SEMA3A, SFRP1, SHMT1, SHTN1, SIK2, SIPA1L1, SKIDA1, SLC16A8, SLC30A6, SLC39A8, SLC4A1, SLC4A10, SLC9A9, SP1, SP4, SSBP3, SSR1, ST6GAL2, STK24, STOX2, STRN, STRN3, STX6, SULT1A2, SULT4A1, TAF6, TES, TESK2, TFDP2, TIE1, TMCC2, TMEM161B, TMEM219, TNFRSF9, TNIK, TRABD, TSC22D4, TUBB3, TUBG1, USP37, UTP4, UTS2, VPS16, VRK2, WIF1, YWHAE, ZBTB11, ZNF398, ZNRF3
Column: CNS-32-e71156-s001.xlsx-Table_S10-Unnamed_7

Genes (170): ABCG2, ABO, ACVR2A, ADAMTS18, AKT3, AMPD3, APOLD1, ARHGAP35, ARRDC4, ASCC2, ASTN2, ATXN7, AVL9, BCL11B, BCL2, BICD1, BMAL1, BPTF, BRCA1, C16orf95, CACNB2, CADPS, CCM2, CD28, CDC42, CFL2, CHD6, CLEC16A, CNOT6, CNOT6L, CTPS1, CTSW, DACT1, DAPK1, DCC, DLG1, DLG2, DLK1, DMXL1, DSCAM, DSCAML1, E2F7, ECE1, EFS, EML1, ENKUR, ESRRG, EXOC3, FAF1, FAT3, FCHO2, FMNL2, FOXN2, FOXO3, FOXP1, FRYL, GLCCI1, GLI3, GMNC, HELZ, HRK, HTR3C, HTT, IGF1, IGFBP4, IGIP, IL34, INSR, IRS2, ITGB5, JCAD, KATNA1, KDM2B, KDM3B, KLHL29, KTN1, LLGL1, LMO4, LRMDA, LYRM7, MACROD2, MAGI2, MAP1B, MAP3K1, MAPK8IP2, MAPT, MAST4, MAU2, MEIS2, MOB2, MOBP, MXI1, MYOF, NAA40, NBEAL2, NRG1, NYAP1, PC, PCLO, PCNT, PDGFC, PDXDC1, PGM1, PHF2, PLPP3, POLR2B, POLR3B, POU2AF2, PPWD1, PRDM16, PTGFRN, PTK2, PTPN4, PTPRN2, PYGB, RASGRP3, RASL11B, RASSF3, REV3L, RFTN2, RNF157, RO60, ROBO1, ROBO2, RPS27L, RUNX2, SCAI, SEL1L2, SELENOO, SEMA3A, SFRP1, SHTN1, SIK2, SIPA1L1, SLC16A8, SLC30A6, SLC39A8, SLC4A1, SLC4A10, SLC9A9, SP1, SP4, SSBP3, SSR1, ST6GAL2, STK24, STOX2, STRN, STRN3, STX6, SULT1A2, SULT4A1, TES, TESK2, TFDP2, TIE1, TMCC2, TMEM161B, TMEM219, TNFRSF9, TNIK, TUBG1, USP37, UTP4, VPS16, WIF1, YWHAE, ZBTB11, ZNF398, ZNRF3
Column: CNS-32-e71156-s001.xlsx-Table_S11-Unnamed_7

Genes (189): ABCG2, ABO, ADAMTS18, AKAP10, AKR1A1, AKT3, AMPD3, ANKRD11, ARHGAP35, ARRDC4, ASTN2, ATP1B3, ATP2A1, ATXN7, AVL9, BCL11B, BCL2, BHLHE40, BICD1, BIRC6, BPTF, C16orf95, CCDC163, CCDC88C, CCM2, CD19, CD28, CDC42, CDC42SE2, CDK14, CELF1, CENPK, CFL2, CHD6, CLEC16A, CNOT6, COG4, CTSW, DAPK1, DBNDD1, DCC, DHODH, DLG1, DLG2, DLK1, DMXL1, DPP4, DSCAM, DSCAML1, E2F7, ECE1, EGFR, EML1, ENKUR, EXOC3, FAF1, FAT3, FGGY, FOXN2, FOXO3, FOXP1, FRA10AC1, FRYL, GLCCI1, GLI3, GMNC, HELZ, HM13, HRK, HTR3C, HTT, IGF1, IGF1R, IGFBP4, IGIP, IL34, INSR, IRS2, ITGB5, JAZF1, JCAD, KATNA1, KDM3B, KLHL29, KTN1, LLGL1, LRMDA, LRP11, LYRM7, MACROD2, MAGI2, MAP1B, MAPK8IP2, MAPT, MAST4, MAU2, MEIS2, MLLT10, MOB2, MOBP, MOV10L1, MSANTD1, MSRB3, MUC13, MYLK2, MYO15A, MYOF, NAA40, NBEAL1, NF1, NLRC4, NRG1, NSF, NTN1, NYAP1, PAPPA, PCLO, PCMT1, PCNT, PDZRN4, PGM1, PHF2, PLCD3, POLR2B, POLR3B, PPARGC1A, PPWD1, PRDM16, PTEN, PTGFRN, PTK2, PTPN4, PTPRA, PTPRK, PYGB, RABEP2, RAPH1, RASGRP3, RASL11B, RASSF3, RBBP5, RETREG3, REV3L, RFTN2, RNF157, RNF25, RO60, ROBO1, ROBO2, RPS27L, RUNX2, SEL1L2, SELENOO, SEMA3A, SETD2, SFRP1, SGTB, SHTN1, SIK2, SIPA1L1, SLC16A8, SLC39A8, SLC4A10, SLC9A9, SNX16, SP1, SSBP3, ST6GAL2, STOX2, STRN, STRN3, STX6, SULT4A1, TAF6, TES, TESK2, TFDP2, TIE1, TMCC2, TMEM161B, TNIK, TRABD, TSC22D4, USP37, UTP4, VPS16, VRK2, ZNF398, ZNRF3
Column: CNS-32-e71156-s001.xlsx-Table_S12-Unnamed_7

Genes (30): AKT3, ASAP1, ATP2A1, BPTF, BRCA1, CACNB2, CAMTA1, CYRIB, EFS, FBXL19, FBXO3, GBF1, HP1BP3, IPO7, LINGO2, PER3, PRPSAP2, PTPN4, PTPRK, RABEP2, RAPH1, SLC4A1, SORBS1, SP4, SPI1, TESK2, TNRC6A, UTS2, VRK2, YWHAE
Column: CNS-32-e71156-s001.xlsx-Table_S14-Unnamed_7

Genes (20): AKT3, BPTF, CACNB2, EFS, FBXL19, FBXO3, GBF1, HP1BP3, IPO7, LINGO2, PRPSAP2, PTPN4, PTPRK, RABEP2, SORBS1, SP4, SPI1, TESK2, UTS2, YWHAE
Column: CNS-32-e71156-s001.xlsx-Table_S15-Unnamed_8

Genes (16): ATP11B, BPTF, CAMTA1, ECE1, GCN1, MLX, NFATC2IP, PACS1, PER3, PTPRK, SLC39A8, TMCC2, TMEM98, TUBG1, VPS36, VRK2
Column: CNS-32-e71156-s001.xlsx-Table_S16-Unnamed_7

Genes (12): ATP11B, BPTF, CAMTA1, ECE1, GCN1, NFATC2IP, PACS1, PTPRK, SLC39A8, TMCC2, TMEM98, VPS36
Column: CNS-32-e71156-s001.xlsx-Table_S17-Unnamed_8

Genes (74): ABI2, AKT3, ASAP1, ASB16, ATP2A1, ATXN7L3, BCL7C, BPTF, BRCA1, CACNB2, CAMTA1, CCDC200, CD19, CD59, CTF1, CYRIB, E2F7, EFS, EIF4G3, ELOVL3, FANCL, FBXL19, FBXO3, GBF1, GPC5, HDAC5, HP1BP3, HROB, HSD3B7, HSPB6, IFI35, IPO7, LINGO2, NBR1, NFATC2IP, NUPR1, PER3, PMFBP1, PROSER3, PRPSAP2, PTPN4, PTPRK, RABEP2, RAPH1, RAPSN, RND2, RPL27, RUNDC1, SETD1A, SGF29, SLC39A13, SLC4A1, SLC5A11, SORBS1, SP4, SPI1, STX1B, STX4, SULT1A2, TESK2, TMEM106A, TMUB2, TNFRSF9, TNRC6A, UBTF, UPK1A, UTS2, VAMP3, VAT1, VRK2, YWHAE, ZBTB32, ZNF646, ZNF668
Column: CNS-32-e71156-s001.xlsx-Table_S18-Unnamed_9

Genes (34): ATP11B, ATP2A1, BPTF, CAMTA1, CD19, CD46, CKAP2, COASY, CR1L, ECE1, EIF4G3, FANCL, GCN1, HP1BP3, MLX, NFATC2IP, NUAK2, PACS1, PER3, PTPRK, PXN, RABEP2, RETREG3, RPLP0, SH2D5, SLC39A8, SPACA3, TMCC2, TMEM98, TUBG1, UTS2, VAMP3, VPS36, VRK2
Column: CNS-32-e71156-s001.xlsx-Table_S19-Unnamed_9

Genes (304): AARSD1, ABI2, ACP2, ACTR1A, ADCY8, ADSS2, AGBL2, AKR1A1, AKT3, ALDOA, ALKBH5, AOC2, AOC3, ARHGAP1, ARHGAP33, ARL4D, ARMC5, AS3MT, ASAP1, ASB16, ASPHD1, ATP2A1, ATXN1L, ATXN2L, ATXN7L3, BCKDK, BCL11A, BCL2L2, BCL2L2-PABPN1, BCL7C, BECN1, BORCS7, BPTF, BRCA1, C11orf91, C17orf58, C1QTNF4, CACNB2, CAMTA1, CAPNS1, CARF, CATSPERE, CAVIN1, CCDC43, CD19, CD2BP2, CD46, CD59, CELA3A, CELF1, CEP170, CFAP119, CIDEB, CLN3, CMTM5, CNTD1, CNTNAP1, COA3, COASY, COX6A2, COX6B1, CRK, CSRP2, CSTF3, CTF1, CUEDC2, CYRIB, DBF4B, DDB2, DHODH, DHRS1, DHRS2, DHRS4, DHX38, DHX8, DNAJC11, DOC2A, DRC8, DRG2, E2F7, EFS, EIF3C, EIF3CL, EIF4G3, ELOVL3, EPB41L5, ETV2, ETV4, EVPLL, FAM171A2, FAM180B, FANCL, FBRS, FBXL19, FBXO3, FBXW10, FIMP1, FLII, FNBP4, FUS, FXYD1, G6PC3, GBF1, GPC5, GRAP, GRAPL, HAUS5, HCST, HDAC5, HIGD1B, HIRIP3, HP, HP1BP3, HPR, HROB, HSD3B7, HSPB6, IFI35, IGFLR1, IL25, IL27, INO80E, INPP5K, IPO7, IST1, JPH4, KAT2A, KAT8, KBTBD4, KCNIP2, KIF17, KIRREL2, KMT2B, KPNA2, KRABD5, LAT, LCMT1, LDB1, LIN37, LINGO2, LLGL1, LSM12, LTB4R, LTB4R2, MADD, MAZ, MIEF2, MLX, MMACHC, MPP2, MTCH2, MUTYH, MYBPC3, MYH7, MYL11, MYO1C, NAP1L1, NBR1, NDUFS3, NFATC2IP, NFKBID, NMT1, NOLC1, NOP9, NPHS1, NPIPB11, NPIPB6, NPIPB7, NPIPB8, NPIPB9, NR1H3, NRIP3, NUP160, NUPR1, ORAI3, OSBPL8, PABPN1, PACSIN3, PARK7, PER3, PHKG2, PITX3, PMFBP1, PPP1R3E, PPY, PRDX1, PROSER3, PRPSAP2, PRR14, PRRT2, PRSS36, PRSS53, PRSS8, PSENEN, PSMC3, PSME3, PTGES3L, PTGES3L-AARSD1, PTPMT1, PTPN4, PTPRK, RABEP2, RALB, RAPH1, RAPSN, RBBP6, RBM42, RETREG3, RND2, RNF212B, RNF40, RPL27, RUNDC1, RUNDC3A, SACK1G, SBK1, SDCCAG8, SDHAF1, SEPHS2, SEPTIN1, SETD1A, SEZ6L2, SGF29, SH2B1, SH2D5, SLC22A17, SLC25A39, SLC39A13, SLC43A2, SLC45A1, SLC47A2, SLC4A1, SLC5A10, SLC5A11, SLC5A2, SLC7A8, SORBS1, SP4, SP8, SPI1, SPNS1, SRCAP, STAT5A, STAT5B, STX1B, STX4, SUFU, SULT1A1, SULT1A2, TAOK2, TBC1D10B, TESK2, TGFB1I1, THAP3, TLCD3B, TMEM101, TMEM106A, TMEM147, TMEM177, TMEM41B, TMUB2, TNFRSF9, TNRC6A, TOE1, TRIM72, TUBG1, TUBG2, TUFM, TVP23B, TXNL4B, TYROBP, U2AF1L4, UBTF, ULK2, UPK1A, USF2, UTS2, VAMP3, VAT1, VKORC1, VRK2, WEE1, WNK4, XPO6, YWHAE, ZBTB18, ZBTB32, ZDHHC17, ZG16, ZKSCAN2, ZNF143, ZNF23, ZNF267, ZNF385C, ZNF48, ZNF629, ZNF646, ZNF668, ZNF688, ZNF689, ZNF764, ZNF771, ZNF843, ZSWIM5
Column: CNS-32-e71156-s001.xlsx-Table_S20-Unnamed_2

Genes (308): AARSD1, ABI2, ACP2, ACTR1A, ADCY8, ADSS2, AGBL2, AKR1A1, AKT3, ALDOA, ALKBH5, AOC2, AOC3, ARHGAP1, ARHGAP33, ARL4D, ARMC5, AS3MT, ASAP1, ASB16, ASPHD1, ATP2A1, ATXN1L, ATXN2L, ATXN7L3, BCKDK, BCL11A, BCL2L2, BCL2L2-PABPN1, BCL7C, BECN1, BORCS7, BPTF, BRCA1, C11orf91, C17orf58, C1QTNF4, CACNB2, CAMTA1, CAPNS1, CARF, CATSPERE, CAVIN1, CCDC163, CCDC43, CD19, CD2BP2, CD46, CD59, CELA3A, CELF1, CEP170, CFAP119, CIDEB, CLN3, CMTM5, CNTD1, CNTNAP1, COA3, COASY, COX6A2, COX6B1, CRK, CSRP2, CSTF3, CTF1, CUEDC2, CYRIB, DBF4B, DDB2, DHODH, DHRS1, DHRS2, DHRS4, DHX38, DHX8, DNAJC11, DOC2A, DRC8, DRG2, E2F7, EFS, EIF3C, EIF3CL, EIF4G3, ELOVL3, EPB41L5, ETV2, ETV4, EVPLL, FAM171A2, FAM180B, FANCL, FBRS, FBXL19, FBXO3, FBXW10, FIMP1, FLII, FNBP4, FUS, FXYD1, G6PC3, GBF1, GPC5, GRAP, GRAPL, HAUS5, HCST, HDAC5, HIGD1B, HIRIP3, HOMEZ, HP, HP1BP3, HPR, HROB, HSD3B7, HSPB6, HSPB9, IFI35, IGFLR1, IL25, IL27, INO80E, INPP5K, IPO7, IST1, JPH4, KAT2A, KAT8, KBTBD4, KCNIP2, KIF17, KIRREL2, KMT2B, KPNA2, KRABD5, LAT, LCMT1, LDB1, LIN37, LINGO2, LLGL1, LSM12, LTB4R, LTB4R2, MADD, MAZ, MIEF2, MLX, MMACHC, MPP2, MTCH2, MUTYH, MYBPC3, MYH7, MYL11, MYO1C, NAP1L1, NBR1, NDUFS3, NFATC2IP, NFKBID, NMT1, NOLC1, NOP9, NPHS1, NPIPB11, NPIPB6, NPIPB7, NPIPB8, NPIPB9, NR1H3, NRIP3, NUP160, NUPR1, ORAI3, OSBPL8, PABPN1, PACSIN3, PAGR1, PARK7, PER3, PHKG2, PITX3, PMFBP1, PPP1R3E, PPY, PRDX1, PROSER3, PRPSAP2, PRR14, PRRT2, PRSS36, PRSS53, PRSS8, PSENEN, PSMC3, PSME3, PTGES3L, PTGES3L-AARSD1, PTPMT1, PTPN4, PTPRK, RABEP2, RALB, RAPH1, RAPSN, RBBP6, RBM42, RETREG3, RND2, RNF212B, RNF40, RPL27, RUNDC1, RUNDC3A, SACK1G, SBK1, SDCCAG8, SDHAF1, SEPHS2, SEPTIN1, SETD1A, SEZ6L2, SGF29, SH2B1, SH2D5, SLC22A17, SLC25A39, SLC39A13, SLC43A2, SLC45A1, SLC47A2, SLC4A1, SLC5A10, SLC5A11, SLC5A2, SLC7A8, SORBS1, SP4, SP8, SPI1, SPNS1, SRCAP, STAT5A, STAT5B, STX1B, STX4, SUFU, SULT1A1, SULT1A2, TAOK2, TBC1D10B, TESK2, TGFB1I1, THAP3, TLCD3B, TMEM101, TMEM106A, TMEM147, TMEM177, TMEM41B, TMUB2, TNFRSF9, TNRC6A, TOE1, TRIM72, TUBG1, TUBG2, TUFM, TVP23B, TXNL4B, TYROBP, U2AF1L4, UBTF, ULK2, UPK1A, USF2, UTS2, VAMP3, VAT1, VKORC1, VRK2, WEE1, WNK4, XPO6, YWHAE, ZBTB18, ZBTB32, ZDHHC17, ZG16, ZKSCAN2, ZNF143, ZNF23, ZNF267, ZNF385C, ZNF48, ZNF629, ZNF646, ZNF668, ZNF688, ZNF689, ZNF764, ZNF771, ZNF843, ZSWIM5
Column: CNS-32-e71156-s001.xlsx-Table_S20-Unnamed_3

Genes (152): ALDOA, ALG11, AP5B1, ARL2, ASPHD1, ATP11B, ATP2A1, ATXN2L, B4GAT1, BANF1, BCL11A, BECN1, BICDL1, BPTF, BRMS1, C17orf58, C5orf15, C5orf24, CAMLG, CAMTA1, CAVIN1, CCR10, CD19, CD46, CDC42, CDC42BPG, CDKL3, CELA3A, CFL1, CKAP2, CNIH2, CNTD1, CNTN2, CNTNAP1, COA3, COASY, CR1L, DDX46, DHX8, DNAJC11, DSTYK, ECE1, EIF3C, EIF3CL, EIF4G3, FAM89B, FANCL, FAU, FKBP10, FOSL1, GAL3ST3, GCN1, GHDC, HIRIP3, HNRNPA1L2, HP1BP3, HSD17B1, HSPA4, INO80E, JADE2, KDM2B, KIF17, KLC2, KPNA2, LAT, MAZ, MCCC1, MLX, MRPL49, MUS81, MYL11, MYO1D, NAGLU, NBR1, NEK3, NFATC2IP, NPIPB11, NPIPB6, NPIPB7, NPIPB8, NPIPB9, NUAK2, NUPR1, P2RX4, P3H4, PACS1, PARK7, PER3, PLA2G1B, PLA2G2C, PLEKHH3, POP5, PPP2CA, PRRT2, PSMC3IP, PSME3, PTPRK, PXN, QKI, RAB1B, RAB35, RABEP2, RAP1GAP, RBBP5, RBM4B, RETREG3, RIN1, RPLP0, SCYL1, SEZ6L2, SF3B2, SFMBT2, SH2D5, SIPA1, SIRT4, SKP1, SLC39A8, SLC45A1, SOX2, SPACA3, SPNS1, STAT5A, STAT5B, SULT1A1, SULT1A2, TAOK2, TBC1D10B, THAP3, THSD1, TLCD3B, TMCC2, TMEM151A, TMEM81, TMEM98, TNFRSF9, TUBG1, TUBG2, TUFM, UBE2B, UNC119B, USP48, UTS2, VAMP3, VPS36, VRK2, XTBD1, YIF1A, ZCCHC10, ZG16, ZNF48, ZNHIT2, ZNRD2
Column: CNS-32-e71156-s001.xlsx-Table_S22-Unnamed_2

Genes (152): ALDOA, ALG11, AP5B1, ARL2, ASPHD1, ATP11B, ATP2A1, ATXN2L, BANF1, BCL11A, BECN1, BICDL1, BPTF, BRMS1, C17orf58, C5orf15, C5orf24, CAMLG, CAMTA1, CAVIN1, CCR10, CD19, CD46, CDC42, CDC42BPG, CDKL3, CELA3A, CFL1, CKAP2, CNIH2, CNTD1, CNTN2, CNTNAP1, COA3, COASY, CR1L, DDX46, DHX8, DNAJC11, DSTYK, ECE1, EIF3C, EIF3CL, EIF4G3, FAM89B, FANCL, FAU, FKBP10, FOSL1, GAL3ST3, GCN1, GHDC, HIRIP3, HNRNPA1L2, HP1BP3, HSD17B1, HSPA4, INO80E, JADE2, KDM2B, KIF17, KLC2, KPNA2, LAT, MAZ, MCCC1, MLX, MRPL49, MUS81, MYL11, MYO1D, NAGLU, NBR1, NEK3, NFATC2IP, NPIPB11, NPIPB6, NPIPB7, NPIPB8, NPIPB9, NUAK2, NUPR1, P2RX4, P3H4, PACS1, PAGR1, PARK7, PER3, PLA2G1B, PLA2G2C, PLEKHH3, POP5, PPP2CA, PRRT2, PSMC3IP, PSME3, PTPRK, PXN, QKI, RAB1B, RAB35, RABEP2, RAP1GAP, RBBP5, RBM4B, RETREG3, RIN1, RPLP0, SCYL1, SEZ6L2, SF3B2, SFMBT2, SH2D5, SIPA1, SIRT4, SKP1, SLC39A8, SLC45A1, SOX2, SPACA3, SPNS1, STAT5A, STAT5B, SULT1A1, SULT1A2, TAOK2, TBC1D10B, THAP3, THSD1, TLCD3B, TMCC2, TMEM151A, TMEM81, TMEM98, TNFRSF9, TUBG1, TUBG2, TUFM, UBE2B, UNC119B, USP48, UTS2, VAMP3, VPS36, VRK2, XTBD1, YIF1A, ZCCHC10, ZG16, ZNF48, ZNHIT2, ZNRD2
Column: CNS-32-e71156-s001.xlsx-Table_S22-Unnamed_3

Genes (154): ADIPOR1, AGPAT2, ALDOA, ANKRD54, ARHGEF19, ARMC5, BAIAP2L2, BCKDK, BCL7C, BMAL1, BPTF, BTBD10, C15orf62, C17orf58, CACNB2, CAMTA1, CARD9, CCDC32, CD2BP2, CD46, CDC42EP1, CELA2B, CFAP119, CHAC1, CHST14, CIMIP2A, CIMIP4, CLCNKB, COX6A2, CPLANE2, CR1L, CTF1, DIPK1B, DNAJC11, DNAJC17, DNLZ, DOC2A, EFHD2, EGFL7, EIF3L, ELF3, ENTPD2, ENTR1, FAM131C, FBLIM1, FBRS, FBXL19, FBXO42, FIMP1, FUS, GALR3, GCAT, GCHFR, GGA1, GPC5, GPR25, GPSM1, H1-0, HDDC3, HSD3B7, INO80E, INPP5E, IPO9, ITGAX, IVD, KAT8, KIF14, KIF21B, KNL1, KNSTRN, KPNA2, KRABD5, LCN15, LCN8, LGALS1, LGALS2, LMOD1, LRRC26, MAZ, MFAP2, NAV1, NBPF1, NELFB, NFATC2IP, NOTCH1, NPDC1, OBP2A, ORAI3, PARK7, PDXP, PER3, PHKG2, PICK1, PMPCA, PRR14, PRSS36, PRSS53, PRSS8, QSOX2, RABL6, RAD51, RMDN3, RNF40, RNPEP, RPUSD2, SAPCD2, SEC16A, SEPHS2, SEPTIN1, SETD1A, SH3BP1, SHISA4, SLC16A8, SLC25A34, SLC45A1, SLC5A2, SLCO3A1, SNAPC4, SRCAP, SSNA1, ST8SIA2, STPG3, STX1B, STX4, SV2B, SZRD1, TAOK2, TGFB1I1, THAP3, TIMM17A, TLCD3B, TMEM210, TMEM242, TNNI1, TRIM72, TRIOBP, UBE2T, UNC45A, UTS2, VAMP3, VKORC1, VPS18, ZBTB17, ZBTB20, ZDHHC14, ZNF267, ZNF629, ZNF646, ZNF668, ZNF688, ZNF689, ZNF764, ZNF771, ZNF843
Column: CNS-32-e71156-s001.xlsx-Table_S24-Table_S24_Genes_mapped_by_18_novel_genomic_loci_for_genetic_generalized_epilepsy_GGE_identified_by_conditioning_on_subcortical_volumes

Genes (155): ADIPOR1, AGPAT2, ALDOA, ANKRD54, ARHGEF19, ARMC5, BAIAP2L2, BCKDK, BCL7C, BMAL1, BPTF, BTBD10, C15orf62, C17orf58, CACNB2, CAMTA1, CARD9, CCDC32, CD2BP2, CD46, CDC42EP1, CELA2B, CFAP119, CHAC1, CHST14, CIMIP2A, CIMIP4, CLCNKB, COX6A2, CPLANE2, CR1L, CTF1, DIPK1B, DNAJC11, DNAJC17, DNLZ, DOC2A, EFHD2, EGFL7, EIF3L, ELF3, ENTPD2, ENTR1, FAM131C, FBLIM1, FBRS, FBXL19, FBXO42, FIMP1, FUS, GALR3, GCAT, GCHFR, GGA1, GPC5, GPR25, GPSM1, H1-0, HDDC3, HSD3B7, INO80E, INPP5E, IPO9, ITGAX, IVD, KAT8, KIF14, KIF21B, KNL1, KNSTRN, KPNA2, KRABD5, LCN15, LCN8, LGALS1, LGALS2, LMOD1, LRRC26, MAZ, MFAP2, NAV1, NBPF1, NELFB, NFATC2IP, NOL12, NOTCH1, NPDC1, OBP2A, ORAI3, PARK7, PDXP, PER3, PHKG2, PICK1, PMPCA, PRR14, PRSS36, PRSS53, PRSS8, QSOX2, RABL6, RAD51, RMDN3, RNF40, RNPEP, RPUSD2, SAPCD2, SEC16A, SEPHS2, SEPTIN1, SETD1A, SH3BP1, SHISA4, SLC16A8, SLC25A34, SLC45A1, SLC5A2, SLCO3A1, SNAPC4, SRCAP, SSNA1, ST8SIA2, STPG3, STX1B, STX4, SV2B, SZRD1, TAOK2, TGFB1I1, THAP3, TIMM17A, TLCD3B, TMEM210, TMEM242, TNNI1, TRIM72, TRIOBP, UBE2T, UNC45A, UTS2, VAMP3, VKORC1, VPS18, ZBTB17, ZBTB20, ZDHHC14, ZNF267, ZNF629, ZNF646, ZNF668, ZNF688, ZNF689, ZNF764, ZNF771, ZNF843
Column: CNS-32-e71156-s001.xlsx-Table_S24-Unnamed_1

Genes (189): AARSD1, ABI2, ACP2, ADSS2, AGBL2, AKR1A1, AKT3, ALDOA, AOC2, AOC3, ARHGAP1, ARL4D, ARMC5, ATXN1L, ATXN7L3, BCKDK, BCL2L2, BCL2L2-PABPN1, BCL7C, BECN1, BPTF, BRCA1, C17orf58, C1QTNF4, CACNB2, CAMTA1, CARF, CATSPERE, CAVIN1, CCDC163, CD2BP2, CD46, CELA3A, CELF1, CEP170, CFAP119, CIDEB, CMTM5, CNTD1, CNTNAP1, COA3, COASY, COX6A2, CRK, CSRP2, CTF1, DDB2, DHODH, DHRS1, DHRS2, DHRS4, DHX38, DHX8, DNAJC11, DOC2A, DRC8, E2F7, EFS, EIF4G3, ETV4, FAM180B, FBRS, FBXL19, FIMP1, FNBP4, FUS, GPC5, HOMEZ, HP, HP1BP3, HPR, HROB, HSD3B7, HSPB9, IFI35, IL25, INO80E, INPP5K, IPO7, IST1, JPH4, KAT2A, KAT8, KBTBD4, KIF17, KPNA2, KRABD5, LINGO2, LTB4R, LTB4R2, MADD, MAZ, MLX, MMACHC, MPP2, MTCH2, MUTYH, MYBPC3, MYH7, MYO1C, NAP1L1, NBR1, NDUFS3, NFATC2IP, NOP9, NR1H3, NRIP3, NUP160, ORAI3, OSBPL8, PABPN1, PACSIN3, PARK7, PER3, PHKG2, PMFBP1, PPP1R3E, PPY, PRDX1, PRR14, PRSS36, PRSS53, PRSS8, PSMC3, PSME3, PTGES3L, PTGES3L-AARSD1, PTPMT1, RAPH1, RAPSN, RETREG3, RND2, RNF212B, RNF40, RPL27, RUNDC1, SDCCAG8, SEPHS2, SEPTIN1, SETD1A, SH2D5, SLC22A17, SLC39A13, SLC43A2, SLC45A1, SLC5A2, SLC7A8, SPI1, SRCAP, STAT5A, STAT5B, STX1B, STX4, TAOK2, TESK2, TGFB1I1, THAP3, TLCD3B, TMEM101, TMEM106A, TMEM41B, TNFRSF9, TOE1, TRIM72, TUBG1, TUBG2, TXNL4B, UTS2, VAMP3, VAT1, VKORC1, WEE1, WNK4, YWHAE, ZBTB18, ZDHHC17, ZNF143, ZNF23, ZNF267, ZNF385C, ZNF629, ZNF646, ZNF668, ZNF688, ZNF689, ZNF764, ZNF771, ZNF843, ZSWIM5
Column: CNS-32-e71156-s001.xlsx-Table_S25-Unnamed_1

Genes (37): ADAMTS18, BICDL1, BPTF, C17orf58, CNTN2, CTNNA2, DSTYK, DYNC2I1, ESYT2, GCN1, KDM2B, KPNA2, MAGI2, MON1B, NCAPG2, NRXN3, NUAK2, P2RX4, PARK7, PER3, PLA2G1B, PLAG1, POP5, PTPN4, PTPRN2, PXN, RAB35, RBBP5, RPLP0, RPS20, SIRT4, SYCE1L, TMCC2, TMEM81, UNC119B, UTS2, VAMP3
Column: CNS-32-e71156-s001.xlsx-Table_S26-Table_S26_Genes_mapped_by_12_novel_genomic_loci_for_all_epilepsy_EP_identified_by_conditioning_on_subcortical_volumes; CNS-32-e71156-s001.xlsx-Table_S26-Unnamed_1

Genes (108): AP5B1, ARL2, ATP11B, B4GAT1, BANF1, BECN1, BICDL1, BPTF, BRMS1, C17orf58, C5orf15, C5orf24, CAMLG, CAMTA1, CAVIN1, CCR10, CDC42, CDC42BPG, CDKL3, CELA3A, CFL1, CNIH2, CNTD1, CNTN2, CNTNAP1, COA3, COASY, DDX46, DHX8, DNAJC11, DSTYK, ECE1, EIF4G3, FAM89B, FAU, FKBP10, FOSL1, GAL3ST3, GCN1, GHDC, HP1BP3, HSD17B1, HSPA4, JADE2, KDM2B, KIF17, KLC2, KPNA2, MCCC1, MLX, MRPL49, MUS81, MYO1D, NAGLU, NBR1, NUAK2, P2RX4, P3H4, PACS1, PARK7, PER3, PLA2G1B, PLA2G2C, PLEKHH3, POP5, PPP2CA, PSMC3IP, PSME3, PXN, QKI, RAB1B, RAB35, RAP1GAP, RBBP5, RBM4B, RETREG3, RIN1, RPLP0, SCYL1, SF3B2, SFMBT2, SH2D5, SIPA1, SIRT4, SKP1, SLC45A1, SOX2, SPACA3, STAT5A, STAT5B, THAP3, TMCC2, TMEM151A, TMEM81, TMEM98, TNFRSF9, TUBG1, TUBG2, UBE2B, UNC119B, USP48, UTS2, VAMP3, XTBD1, YIF1A, ZCCHC10, ZNHIT2, ZNRD2
Column: CNS-32-e71156-s001.xlsx-Table_S27-Table_S27_Genes_mapped_by_15_novel_genomic_loci_for_all_epilepsy_EP_identified_by_conjunctional_FDR_analyses_between_EP_and_subcortical_volumes

Genes (107): AP5B1, ARL2, ATP11B, BANF1, BECN1, BICDL1, BPTF, BRMS1, C17orf58, C5orf15, C5orf24, CAMLG, CAMTA1, CAVIN1, CCR10, CDC42, CDC42BPG, CDKL3, CELA3A, CFL1, CNIH2, CNTD1, CNTN2, CNTNAP1, COA3, COASY, DDX46, DHX8, DNAJC11, DSTYK, ECE1, EIF4G3, FAM89B, FAU, FKBP10, FOSL1, GAL3ST3, GCN1, GHDC, HP1BP3, HSD17B1, HSPA4, JADE2, KDM2B, KIF17, KLC2, KPNA2, MCCC1, MLX, MRPL49, MUS81, MYO1D, NAGLU, NBR1, NUAK2, P2RX4, P3H4, PACS1, PARK7, PER3, PLA2G1B, PLA2G2C, PLEKHH3, POP5, PPP2CA, PSMC3IP, PSME3, PXN, QKI, RAB1B, RAB35, RAP1GAP, RBBP5, RBM4B, RETREG3, RIN1, RPLP0, SCYL1, SF3B2, SFMBT2, SH2D5, SIPA1, SIRT4, SKP1, SLC45A1, SOX2, SPACA3, STAT5A, STAT5B, THAP3, TMCC2, TMEM151A, TMEM81, TMEM98, TNFRSF9, TUBG1, TUBG2, UBE2B, UNC119B, USP48, UTS2, VAMP3, XTBD1, YIF1A, ZCCHC10, ZNHIT2, ZNRD2
Column: CNS-32-e71156-s001.xlsx-Table_S27-Unnamed_1

Genes (47): ACVR2A, APOLD1, ARL6IP6, BMAL1, BTBD10, C16orf90, CDKN1B, CEMP1, CLDN6, CYBA, DNASE1, ELOB, ESYT2, FAR1, FMNL2, GPR19, HCFC1R1, IFT38, IL32, KIF5C, LMO4, MBD5, MEFV, NAA60, NCAPG2, OR2C1, ORC4, PDPK1, PKN2, PLPP3, PRPF40A, PRSS21, PTPRN2, RIF1, SELENOF, SLX4, STAM2, TFAP4, THOC6, TRAP1, ZNF174, ZNF200, ZNF205, ZNF213, ZNF597, ZSCAN10, ZSCAN32
Column: CNS-32-e71156-s001.xlsx-Table_S28-Table_S28_Genes_mapped_by_nine_novel_genomic_loci_for_subcortical_volumes_identified_by_conditioning_on_genetic_generalized_epilepsy_GGE; CNS-32-e71156-s001.xlsx-Table_S28-Unnamed_1

Genes (13): C11orf91, CD59, CSTF3, FBXO3, GPC5, LCMT1, LINGO2, PTPRK, RBBP6, SLC5A11, SORBS1, TNRC6A, ZKSCAN2
Column: CNS-32-e71156-s001.xlsx-Table_S30-Unnamed_1

Genes (8): ALG11, CKAP2, HNRNPA1L2, NEK3, PTPRK, SFMBT2, THSD1, VPS36
Column: CNS-32-e71156-s001.xlsx-Table_S31-Unnamed_1

Genes (222): ABI2, ACP2, ACTR1A, ADCY8, ADSS2, AGBL2, AKR1A1, ALDOA, ALKBH5, AOC2, AOC3, ARHGAP1, ARHGAP33, ARL4D, ARMC5, AS3MT, ASAP1, ASB16, ASPHD1, ATP2A1, ATXN1L, ATXN2L, ATXN7L3, BCL11A, BCL2L2, BCL2L2-PABPN1, BCL7C, BECN1, BPTF, BRCA1, C11orf91, C1QTNF4, CACNB2, CAPNS1, CARF, CATSPERE, CAVIN1, CD2BP2, CD46, CD59, CELA3A, CELF1, CEP170, CMTM5, CNTNAP1, COASY, COX6A2, COX6B1, CRK, CSRP2, CSTF3, CTF1, CUEDC2, CYRIB, DBF4B, DDB2, DHODH, DHRS1, DHRS2, DHRS4, DHX8, DNAJC11, DRC8, DRG2, E2F7, EFS, EIF3C, EIF3CL, EIF4G3, EPB41L5, ETV4, FAM171A2, FAM180B, FANCL, FBXL19, FBXO3, FBXW10, FLII, FUS, FXYD1, G6PC3, GBF1, GPC5, HAUS5, HCST, HDAC5, HIRIP3, HP, HPR, HROB, HSD3B7, IGFLR1, INO80E, INPP5K, IPO7, IST1, KAT2A, KAT8, KIF17, KMT2B, KPNA2, KRABD5, LAT, LIN37, LINGO2, LLGL1, LSM12, LTB4R, LTB4R2, MADD, MIEF2, MLX, MMACHC, MPP2, MTCH2, MUTYH, MYBPC3, MYO1C, NBR1, NDUFS3, NFATC2IP, NFKBID, NMT1, NOLC1, NPIPB6, NPIPB7, NPIPB8, NPIPB9, NR1H3, NRIP3, NUP160, NUPR1, PACSIN3, PARK7, PMFBP1, PRDX1, PRPSAP2, PRRT2, PRSS36, PRSS8, PSENEN, PSMC3, PTGES3L, PTPMT1, PTPN4, PTPRK, RALB, RAPSN, RETREG3, RND2, RNF40, RPL27, RUNDC1, SBK1, SDCCAG8, SDHAF1, SEPHS2, SEPTIN1, SETD1A, SEZ6L2, SH2B1, SH2D5, SLC22A17, SLC25A39, SLC39A13, SLC43A2, SLC47A2, SLC5A11, SLC5A2, SLC7A8, SORBS1, SP4, SPNS1, SRCAP, STAT5A, STX1B, STX4, SUFU, SULT1A1, SULT1A2, TAOK2, TBC1D10B, TESK2, TGFB1I1, THAP3, TMEM106A, TMEM147, TMEM177, TMEM41B, TMUB2, TRIM72, TUBG1, TUBG2, TUFM, TVP23B, TXNL4B, TYROBP, U2AF1L4, UBTF, ULK2, UPK1A, USF2, UTS2, VAMP3, VAT1, VKORC1, VRK2, YWHAE, ZBTB18, ZBTB32, ZDHHC17, ZKSCAN2, ZNF143, ZNF23, ZNF385C, ZNF48, ZNF646, ZNF668, ZNF689, ZNF764, ZNF771, ZNF843
Column: CNS-32-e71156-s001.xlsx-Table_S34-Unnamed_1; CNS-32-e71156-s001.xlsx-Table_S34-Unnamed_2

Genes (217): ABI2, ACP2, ACTR1A, ADCY8, ADSS2, AGBL2, AKR1A1, ALKBH5, AOC2, AOC3, ARHGAP1, ARHGAP33, ARL4D, ARMC5, AS3MT, ASAP1, ASB16, ASPHD1, ATP2A1, ATXN1L, ATXN2L, ATXN7L3, BCL11A, BCL2L2, BCL2L2-PABPN1, BCL7C, BECN1, BPTF, C11orf91, C1QTNF4, CACNB2, CAPNS1, CARF, CATSPERE, CAVIN1, CD2BP2, CD46, CD59, CELA3A, CELF1, CMTM5, CNTNAP1, COASY, COX6A2, COX6B1, CRK, CSRP2, CSTF3, CTF1, CUEDC2, CYRIB, DBF4B, DDB2, DHODH, DHRS1, DHRS2, DHRS4, DHX8, DNAJC11, DRC8, DRG2, E2F7, EFS, EIF3C, EIF3CL, EIF4G3, EPB41L5, FAM171A2, FAM180B, FANCL, FBXL19, FBXO3, FBXW10, FLII, FUS, FXYD1, G6PC3, GBF1, GPC5, HAUS5, HCST, HDAC5, HIRIP3, HP, HPR, HROB, HSD3B7, IGFLR1, INO80E, INPP5K, IPO7, IST1, KAT2A, KAT8, KIF17, KMT2B, KPNA2, KRABD5, LAT, LIN37, LINGO2, LLGL1, LSM12, LTB4R, LTB4R2, MADD, MIEF2, MLX, MMACHC, MPP2, MTCH2, MUTYH, MYBPC3, MYO1C, NBR1, NDUFS3, NFATC2IP, NFKBID, NMT1, NOLC1, NPIPB6, NPIPB7, NPIPB8, NPIPB9, NR1H3, NRIP3, NUP160, NUPR1, PACSIN3, PARK7, PMFBP1, PRDX1, PRPSAP2, PRRT2, PRSS36, PRSS8, PSENEN, PSMC3, PTGES3L, PTPMT1, PTPN4, PTPRK, RALB, RAPSN, RETREG3, RND2, RNF40, RUNDC1, SBK1, SDCCAG8, SDHAF1, SEPHS2, SEPTIN1, SETD1A, SEZ6L2, SH2B1, SH2D5, SLC22A17, SLC25A39, SLC39A13, SLC43A2, SLC47A2, SLC5A11, SLC5A2, SLC7A8, SORBS1, SP4, SPNS1, SRCAP, STAT5A, STX1B, STX4, SUFU, SULT1A1, SULT1A2, TAOK2, TBC1D10B, TESK2, TGFB1I1, THAP3, TMEM106A, TMEM147, TMEM177, TMEM41B, TMUB2, TRIM72, TUBG1, TUBG2, TUFM, TVP23B, TXNL4B, TYROBP, U2AF1L4, UBTF, ULK2, UPK1A, USF2, UTS2, VAMP3, VAT1, VKORC1, VRK2, YWHAE, ZBTB18, ZBTB32, ZDHHC17, ZKSCAN2, ZNF143, ZNF23, ZNF385C, ZNF48, ZNF646, ZNF668, ZNF689, ZNF764, ZNF771, ZNF843
Column: CNS-32-e71156-s001.xlsx-Table_S35-Table_S35_Associations_of_expression_of_322_shared_genes_in_the_brain_with_genetic_generalized_epilepsy_GGE; CNS-32-e71156-s001.xlsx-Table_S35-Unnamed_1

Genes (101): ACP2, ACTR1A, AGBL2, ALKBH5, AOC2, AOC3, ARHGAP1, ARL4D, ARMC5, AS3MT, ASAP1, ASPHD1, ATXN7L3, BCL7C, BPTF, C1QTNF4, CARF, CD2BP2, CELF1, CMTM5, CUEDC2, DDB2, DHODH, DHRS1, DHX8, DRC8, EIF3C, EIF3CL, EIF4G3, ETV4, FAM180B, FBXL19, FBXW10, G6PC3, HDAC5, HIRIP3, HSD3B7, INO80E, IST1, KAT2A, KAT8, KIF17, KPNA2, LAT, LLGL1, MADD, MMACHC, MTCH2, MYBPC3, NBR1, NDUFS3, NFATC2IP, NMT1, NPIPB6, NPIPB7, NPIPB9, NR1H3, NUPR1, PACSIN3, PMFBP1, PRSS36, PRSS8, PSMC3, PTPMT1, PTPRK, RAPSN, RETREG3, RNF40, SDCCAG8, SEPTIN1, SETD1A, SEZ6L2, SH2B1, SLC25A39, SLC39A13, SLC5A11, SLC5A2, SLC7A8, SORBS1, SP4, SRCAP, STX1B, STX4, SUFU, SULT1A1, SULT1A2, TBC1D10B, TESK2, TRIM72, TUFM, TXNL4B, UTS2, VAMP3, VAT1, VKORC1, VRK2, ZBTB18, ZNF23, ZNF646, ZNF668, ZNF689
Column: CNS-32-e71156-s001.xlsx-Table_S38-Unnamed_2; CNS-32-e71156-s001.xlsx-Table_S38-Unnamed_3

Paper: PMC13637646
